Paper: PMC3988237
Gene lists read by software from the paper's tables and supplementary files (Rummagene). Names were converted to human gene symbols, whatever the organism studied; row order is not kept.

Column: v1.xml-Table_1-Gene_symbol
Genes (53): ADAM17 ALX4 ANTXR1 APCDD1 ATP7A CDH3 CDSN CLDN1 DCAF17 DLX3 DSC3 DSG4 DSP EDA EDAR EDARADD ERCC2 ERCC3 FGF13 FOXC2 FOXE1 FOXN1 GJB6 GTF2H5 HOXC13 HR IKBKG JUP KRT71 KRT74 KRT75 KRT81 KRT83 KRT85 KRT86 LIPH LPAR6 MBTPS2 MPLKIP NECTIN1 PKP1 RBM28 RIN2 SLC29A3 SNRPE SOX18 SOX9 SPINK5 ST14 TP63 TRPS1 VDR WNT10A
